Paper: PMC9367552
Source: Rummagene, which extracts columns of genes from supplementary tables. Genes are given as human symbols even where the study used another organism, and not in the table's order.

Column: cells-11-02357.nxml--RBP
Caption: U-rich elements of target RNAs via its three evolutionarily conserved RNA recognition motifs (RRMs) (**Table 1**)  The best-characterized RNA-binding proteins involved in adipogenesisHuRPSPC1Sam68RBM4Ybx1Ybx2IGF2BP2KSRP
Genes (5): PSPC1, KHDRBS1, RBM4, KHSRP, IGF2BP2
